Source: Rummagene, which extracts columns of genes from supplementary tables. Genes are given as human symbols even where the study used another organism, and not in the table's order.

Genes (103): ADGRE2, ADTRP, AGPAT3, AKT1, ANAPC13, ANXA1, APP, ARIH1, ARMCX5-GPRASP2, ATP5F1A, BAD, BCAP31, BMP4, C7, CALM3, CAPZA1, CAPZB, CASP3, CD177, CDC50A, CLTC, CXCL12, CYB561, DAD1, DRG1, E2F1, EMILIN1, FEZ1, GATC, GIT1, GLRX3, GNAI2, GPER1, GRAMD4, HACD3, HEXB, HK1, HSD17B4, IL4R, IL6ST, IRF1, ITGA3, KANK1, LGALS3, LIF, LPIN1, LRPAP1, MID1IP1, MINPP1, MPC2, MRPL57, NDUFA5, NDUFAF2, NDUFS7, NUMB, OGDH, OPN5, PCLO, PDE12, PDIA3, PHB1, PKN1, PPP2R1A, PRKCZ, PSMB4, PTPRC, PXN, RAB8A, RACK1, RAG1, RESF1, RIPK2, RIPK3, RPL14, RPN2, RPS14, RPS17, SBDS, SCN1B, SDCBP, SELENOF, SHANK3, SLC25A10, SLC31A2, SLC9A2, SLCO3A1, SRP68, STARD10, SYAP1, SYK, TACC1, TBX3, TCP1, TFB1M, TIMM8B, TRPV2, TSPAN6, TUSC3, TXN, TXN2, UBE2L3, XRCC6, YES1
Column: NIHMS2045162-supplement-Supplementary_Table_2.xls-GO_MSC-MEMvsMSC-KSHVMEM_Long-Unnamed_93

Genes (95): ACOX1, ACVR1C, AK3, AKT1, ALG1, APOA1, APOO, ATP2B1, ATP6V1H, ATP9A, BCL2, BRK1, CBFB, CCR1, CCT8, CD47, CDK4, COG6, CROT, CXCL10, DNAJA1, DNAJC3, EIF3L, ERLIN1, EXT2, FBN2, FHOD1, FIS1, GIT1, GNAZ, GNPAT, GPER1, GTF2H5, HLA-DMA, HYOU1, IKBKB, IL4R, ISCU, ITGAX, KCNQ3, KCTD17, KLF6, LAMTOR5, LGR4, LYAR, MAP1A, MAPRE3, MID1IP1, MPST, MRPL11, MRPL46, MTHFD1, NEK10, NRCAM, PDK2, PIK3R2, PMM1, PPP1R3F, PPP2R1A, PRDX2, PTN, PYCARD, RAB7A, RALB, RAP1GAP2, RNF19B, RNF5, RPGRIP1L, RPL38, RTN4R, RWDD1, SDHC, SH3GLB1, SIRT2, SLC25A5, SLIT2, SNRPD2, SOCS5, SOD1, SRI, ST6GALNAC5, SUCLG1, TBCE, THRB, TIMM17A, TLR1, TNFSF4, TRAF7, TSPAN6, TXN, UBE2D3, UBQLN4, VPS35, YES1, ZNF593
Column: NIHMS2045162-supplement-Supplementary_Table_2.xls-GO_MSC-MEMvsMSC-KSHVMEM_Long-Unnamed_94

Genes (95): ABCA13, ABCC8, AHI1, ALOX5AP, AMER1, AP3S1, APP, ATP1B3, ATP6V0D1, ATP6V1D, BAD, BAG3, C1QBP, CAPN2, CASP3, CASS4, CCT2, CHD5, CHMP3, CHPF2, CIB1, CS, CYB561, DBI, DDA1, DOK2, DRAXIN, EIF5A, EIF5A2, EMILIN1, FERMT1, FGL2, HMCN1, HSP90AA1, HSP90AB1, IRF1, ITGB1BP1, KIF13B, LYPLA2, MACROH2A1, MAIP1, MRPS11, MSN, NCOA4, NDFIP1, NDUFA7, NIBAN2, NUDT3, NXT1, OSBPL8, OTOL1, PA2G4, PAPSS1, PARK7, PARP1, PENK, PFN2, PGM3, PIK3R2, PIR, PLEKHG5, PPIF, PRDM1, PRKAR1A, PSMD11, PTN, QDPR, RAB11A, RAB1A, RFFL, RHOQ, RPS9, RYR2, SART1, SCARB2, SDC4, SEC61B, SERINC5, SERP2, SHANK3, SLBP, SLC25A22, SLIT2, SOCS5, SOD1, SWAP70, TFAM, TGM2, TMEM258, TREX1, TRIM6, UQCRC1, WDR3, WFDC1, YAP1
Column: NIHMS2045162-supplement-Supplementary_Table_2.xls-GO_MSC-MEMvsMSC-KSHVMEM_Long-Unnamed_95

Genes (93): ABCB11, ALG14, ARCN1, ARPC2, ATP2B4, ATP6V1E1, AURKA, B3GALT6, BAD, BCO1, BMAL1, CALM3, CAMK2D, CAPZA1, CASP3, CAV2, CCR1, CD47, CLIC4, CROT, CTSB, CXCL12, CXCR4, CYB5B, DDB1, DEDD2, DKK1, DNAJC15, DOCK2, DUSP10, EDEM1, FDX1, FGF1, FGL2, FIS1, FURIN, HADHA, HECW1, HRAS, HSP90B1, IDH3A, IL1R2, IL4R, JUN, KANK1, KCNK13, MEF2C, MFSD2A, MMP2, MRPL45, MRPL58, MSN, NDUFB7, NIBAN2, NUP88, PDIA3, PITPNM1, PPP3CA, PRKACA, PSMB2, PSMC2, PTPRC, PWWP2B, PXN, PYCARD, RET, RIOK1, RIPK2, RPL11, S100A6, SASH1, SCPEP1, SEC61B, SIPA1, SIX4, ST3GAL4, SUCLG2, SWAP70, SYT12, TCF7, TGM2, THEM4, TMED10, TMTC4, TNFAIP3, TTC8, UBASH3B, UBE2J1, UST, UTP25, VEGFC, XYLT1, ZFAND2A
Column: NIHMS2045162-supplement-Supplementary_Table_2.xls-GO_MSC-MEMvsMSC-KSHVMEM_Long-Unnamed_96

Genes (89): ACVR1C, ADD1, ANXA1, APEX1, APP, B4GALT3, BCL2, BRK1, C1QTNF3, CAPZA2, CCT6A, CD34, CD47, CES3, CIAO1, CLCF1, CLEC11A, CUL4A, CXCR4, CYRIA, DEGS1, DHRS3, DLD, DNAJA2, DOLK, DPM3, DUSP3, EDEM2, EDNRA, EIF2AK2, EMP2, FLOT1, GFM2, GIP, GIT1, GNA12, GRAMD4, GTF3C2, HEBP2, HSPA1L, HSPD1, IKBKB, ITGA3, LMAN1, LPCAT1, LRRC8A, MEF2C, MMP2, MRPS18C, NCOA4, NDUFA13, NEURL1, NF2, NPAS2, NSA2, NTRK3, OAZ2, PDGFRA, PLA2G10, PLCE1, PLIN3, PPP3CA, PRKACA, PSEN2, PSMD10, PTPRC, QDPR, RABEP1, RALA, RGS4, RPN2, RPS21, RPS24, RPS8, SDHD, SEC16B, SELENON, SEMA4F, SH3GLB1, SH3PXD2B, SLC25A20, SOCS5, SPTBN4, TACSTD2, TICAM2, TRPV2, UBE2A, WFS1, YWHAE
Column: NIHMS2045162-supplement-Supplementary_Table_2.xls-GO_MSC-MEMvsMSC-KSHVMEM_Long-Unnamed_97

Genes (87): ABCC8, ACTR3, ANXA1, APP, ARPC2, ATP2B1, BAD, BFSP1, BTBD18, CAPZB, CASK, CCDC47, CCT3, CCT5, CD209, CFHR4, CHMP3, DDB1, DKC1, EIF3H, EIF5A, ETFB, FAM20A, FCF1, FERMT1, FGL2, FIS1, FTO, G6PD, GPX1, HSD17B12, HSP90B1, IL6ST, INSIG1, IRF1, ITGA4, JCAD, LGR4, LIF, MACROH2A1, MAN1A2, MAN2A2, MKKS, MMP12, MRPS2, MRPS5, NDUFA9, NEURL1, NFE2L1, NFIB, NUDC, PARK7, PHB2, PHYH, PLEK, PMEPA1, PMM1, PMPCA, PPIA, PRELID1, PRKACA, PRKCZ, PTPRC, PYCARD, RAP1GAP, RIGI, RIPK3, RPL5, RPS14, RTN4R, SEMA6B, SQSTM1, STT3B, SWAP70, TIMM23, TMED5, TMEM258, TNFAIP3, TNFSF4, TSPAN6, TWSG1, UQCRC2, VDAC1, VEGFC, WNT10B, XRCC5, ZDHHC2
Column: NIHMS2045162-supplement-Supplementary_Table_2.xls-GO_MSC-MEMvsMSC-KSHVMEM_Long-Unnamed_98

Genes (84): ANOS1, ANXA1, ARFGAP3, ARMCX5-GPRASP2, ATP6V1A, BMPER, CALM1, CAPN1, CCDC47, CCT7, CD276, CHPF, CIB1, CRYZ, CXCL10, EPHA10, FBXO4, FEZ1, FHOD1, FHOD3, GAL, GDI2, GHR, GPER1, GRAMD1C, HMGCS1, HSPA8, IL11RA, IL6ST, IPO4, ITGA3, ITGB1, LGR4, LIF, LMOD2, LTBP4, MID1IP1, MMD, MRPL20, MRPL40, NDUFA11, NDUFB4, NDUFC1, NLRP3, NOP58, NUCLEOLIN, ORAI1, PARK7, PARP14, PCLO, PFDN1, PGP, PHB1, PLA2G3, PPP3CA, PSMD10, PSMD8, PTGER4, PYCARD, RAN, RASSF9, RET, RPS20, RPS6, SERP1, SERP2, SGCD, SUMO1, TEX2, TIMP1, TLR4, TMEM14C, TNFSF4, TRPV2, UBASH3B, UBE2J1, UFD1, UQCRHL, UTP6, WARS2, YWHAE, ZDHHC2, ZDHHC20, ZMPSTE24
Column: NIHMS2045162-supplement-Supplementary_Table_2.xls-GO_MSC-MEMvsMSC-KSHVMEM_Long-Unnamed_99

Genes (81): ACO2, ADD1, ADGRB1, AKT1, ANKRD9, APOL2, ARL6IP5, ASAH1, ATP1A1, B3GALT6, C1QBP, C1QTNF3, C7, CANX, CASK, CCDC92, CCT4, CIB1, CYB561, DHRS4, DOK5, DYNLL1, E2F1, EDEM2, ERCC1, FDX1, FUT5, GTPBP4, HEXB, IL4R, IL6ST, IRAK4, KCNB1, LGR4, LIF, LYPLA1, MAP1A, MEF2C, MIEF2, MPDU1, MRPL48, NBN, NDUFS7, NOL10, NOL11, NUDT19, PARP4, PDGFRA, PEX7, PSMD4, PTGER4, PTPRC, PYCARD, QDPR, RARS2, RET, RFC2, RIPK2, RPS2, RSAD2, SACS, SASH1, SCYL1, SEC16B, SELENON, SEMA4F, SEMA6B, SH3KBP1, SPI1, STOML2, SWAP70, SYNJ2, TIMM10B, TRAF3IP2, TWF1, UBL4A, USP5, VTI1B, VWF, WDR43, WNT5B
Column: NIHMS2045162-supplement-Supplementary_Table_2.xls-GO_MSC-MEMvsMSC-KSHVMEM_Long-Unnamed_100

Genes (78): ACSL4, AIFM1, ANXA1, AQP1, ATG12, ATP2B1, ATP6V1A, ATP9A, B4GALT3, BATF2, BCL10, BMERB1, C1GALT1C1, CASP3, CCR1, CDK7, CLCF1, CMTM7, COX4I1, CPT1A, CRTAP, CSK, DNAJC25, DVL1, ERLIN1, ETFB, FZD1, GAL, GDE1, GLUD1, GNL2, IKBKB, IL4R, IMP3, ITGA7, KIF13B, LAS1L, LYPLA1, LYRM7, MBTPS1, MSX1, MTREX, MYRIP, NRCAM, PARP1, PDK2, PELO, PIK3CB, PLCB1, PSMA3, PTN, PTPRC, PXN, RAP1GAP2, RDX, RET, RGS4, RILP, RNF125, RPL26L1, SAMM50, SDHC, SGSH, SLC39A8, SLC9B1, SLCO3A1, SOAT2, SOCS5, SOD1, SPG7, SPTBN4, TGM2, TMEM106A, TNFAIP3, TSFM, UBASH3B, XIAP, ZDHHC2
Column: NIHMS2045162-supplement-Supplementary_Table_2.xls-GO_MSC-MEMvsMSC-KSHVMEM_Long-Unnamed_101

Genes (75): ABCA13, ABCB11, ACO1, ACVR1C, ANKRD9, ANXA1, APC, ATP9A, B3GNT9, BMERB1, BOLA2B, BPI, CALR, CASP3, CBR4, CD101, CIB1, CKAP2, DDX3X, DSG2, DVL1, EIF3D, ERCC1, FGL2, GATC, GIT1, HSPD1, IFIH1, ITGB1BP1, L1CAM, LONP2, MAN2A1, MOGS, MSMO1, MUL1, NAPEPLD, NCOA4, NFKB1, NIBAN2, NTRK3, PFKM, PLA2G3, PNPLA3, PRELID1, PTN, RAB8B, RAG1, RALB, RANGRF, RINT1, RPL11, RPS19, RPS3, SAP18, SHANK3, SHROOM2, SOCS5, SOD1, SWAP70, TBX3, TCP1, TFRC, TLR4, TMED2, TMEM258, TREM2, TRIM6, TTBK1, TTC7B, TTL, UBL5, UQCC2, UQCRC1, VDAC1, ZDHHC20
Column: NIHMS2045162-supplement-Supplementary_Table_2.xls-GO_MSC-MEMvsMSC-KSHVMEM_Long-Unnamed_102

Genes (78): ABCA13, ACSL6, AIM2, B3GNT2, BCL2, CAMK2D, CAV1, CDK4, CHMP4B, CIB1, CKAP2, CKLF, COPZ2, COTL1, CRYGS, CXCR4, DDX21, DUSP3, E2F1, ECHS1, EGF, EHD4, EIF4A3, EMB, FGL2, FHOD3, FIS1, FURIN, G6PD, GPER1, GPR3, HAS2, HGFAC, HSP90B1, IKBKB, IRF1, LTBR, MAPK1, MEF2C, METTL5, MIEF2, MRPL46, NDUFB1, NUDT15, OAZ3, ORAI1, OXCT1, PCBD2, PDHA1, PLA2G12A, PNP, POFUT1, PQBP1, PSMA1, RAG1, RPF1, RPL32, SAR1A, SCG5, SERP1, SLC27A4, SLC9B1, SOBP, SOD1, SORD, SQSTM1, SRD5A3, SRI, TBCD, TIMP2, TNPO1, TRPV2, TWF1, UBASH3B, UBE2J1, UST, WIPF1, WWP1
Column: NIHMS2045162-supplement-Supplementary_Table_2.xls-GO_MSC-MEMvsMSC-KSHVMEM_Long-Unnamed_103

Genes (74): AHI1, ANXA1, APC, BRK1, CALM3, CASP3, CBFB, CHPF2, CHST7, CROT, CXCR4, CYLD, DAD1, EBNA1BP2, EDEM3, EMP2, FLII, GABARAP, GLRX2, GOT2, GRWD1, HACD4, HADH, HSPD1, IFIH1, IRX3, ITGB1BP1, LYPLA1, MDK, METRN, MFHAS1, MKKS, MPC2, MRPS11, MSH2, NCAM2, NCEH1, NEURL1, NOP14, NUDT4B, PARD6A, PARP1, PDGFRA, PEMT, PHETA1, PIK3R2, PLCE1, PRDX2, PTGES3L, PTPRC, RDX, RNF14, RPL34, RPS21, RSAD2, SH3GLB1, SLC27A4, SOD1, SUMO2, SWAP70, SYNJ2BP, TAPBP, TNFAIP3, TPRG1L, TRPV2, TRPV4, TWF1, UBL4A, UQCRH, USP14, VEGFB, VPS4A, YWHAE, ZMPSTE24
Column: NIHMS2045162-supplement-Supplementary_Table_2.xls-GO_MSC-MEMvsMSC-KSHVMEM_Long-Unnamed_104

Genes (76): ADAM9, AJUBA, AKT1, ARPC2, ATRAID, BAD, BAG4, BCR, BLOC1S2, C1QBP, CAV1, CCR1, CD177, CDIPT, CHPF, CIMAP3, CLIC4, DNAAF19, DOCK2, DPM3, EMILIN1, EMP2, FIS1, FTSJ3, GBA1, GCKR, GPD2, GPR3, HADH, HAS2, HIF1A, HSPD1, IDE, LIF, LLGL1, LPIN1, LTV1, MEF2C, MRPL45, OSBPL8, PARK7, PARP14, PICALM, PLCB1, PLCD1, PPM1F, PQBP1, PROS1, PTPRC, PXN, RAC2, RANGAP1, RDX, RPS17, RPSA, RTN4R, SAE1, SAP18, SEMA6B, SEMA6D, SH3BGRL, SIRT2, SLC25A10, SLC25A20, SLC25A22, SPRED2, SUV39H1, TGM2, TREX1, TRIM13, TSPO, TTC4, TTC8, UBE2L3, UBL5, UQCRFS1
Column: NIHMS2045162-supplement-Supplementary_Table_2.xls-GO_MSC-MEMvsMSC-KSHVMEM_Long-Unnamed_105

Genes (72): ADGRE2, AKAP5, ANXA1, AP3B1, AP3S1, ARF6, ATP5PO, ATP6V1A, BCL2, BMAL1, BRK1, C1QBP, CAMK2D, CAPN2, CAPZA2, CASP3, COX7C, CSE1L, DNAJC10, DPM3, EPHA10, FAM20B, FAM8A1, FIS1, GPER1, GRN, GSN, GTF2H5, HOXB7, HSP90AB1, HSPBP1, IRF1, MMP12, MOGS, MRPS18C, NNT, NOB1, ORAI1, PARK7, PARP1, PDHX, PDK2, PHB2, PIK3CB, PIK3R1, PIK3R2, PLCE1, POP4, PRELID1, PRKAR1A, PSME1, RAC3, RALA, RER1, RET, RIPK2, ROM1, RPL12, RPL35A, RPN1, SHANK3, SMAD6, SNX3, TGM2, TLR5, TMIGD3, TOP1, TRIM8, TXN, VPS35, VPS4A, XKR8
Column: NIHMS2045162-supplement-Supplementary_Table_2.xls-GO_MSC-MEMvsMSC-KSHVMEM_Long-Unnamed_106

Genes (72): AATF, ABCC8, ACOX1, ADAM19, ANXA1, BAG3, BOLA3, C3AR1, CAMK2D, CASQ1, CBFB, CD101, CD47, CEP290, CINP, DDRGK1, EDEM1, EGF, FBN2, FKBP9, GBA1, GIPC1, GNAI2, GSS, HADH, HK1, HSPH1, ICMT, IDH3G, ITGB1BP1, ITGB3, LIF, MAP3K5, MRPS2, NDUFAF1, NPM1, NQO1, OSTC, PI4K2A, PIK3CB, PIK3R1, PLCD1, PPIB, PPM1F, PRKCA, PSMC3, PTGER4, PTPRC, RAB22A, RET, RHOC, RIOK2, ROCK2, RPLP2, SEC23IP, SEMA4F, SHC1, SHROOM1, SOAT1, SOCS6, SRI, STUB1, SWAP70, TEX2, TMIGD3, TOMM40, TTC8, USP14, UTP20, WDR3, XRCC6, ZPR1
Column: NIHMS2045162-supplement-Supplementary_Table_2.xls-GO_MSC-MEMvsMSC-KSHVMEM_Long-Unnamed_107

Genes (72): ADAM19, ANKRD9, ANXA1, APBB1, APOL2, ATP2B1, ATP5F1E, ATP6V1G1, BRK1, CAMK2D, CAPZA1, CBFB, CFL1, CHMP4B, CLNS1A, CLSTN2, COA8, CYP51A1, DBI, DFFA, EMILIN1, FLII, GAL, HRAS, INSIG1, L1CAM, LYPLA2, MEF2C, MFHAS1, MPP1, MRPL40, NCLN, NCOA4, NDUFAB1, NIFK, NRCAM, NUS1, NUTF2, OAZ2, PCNP, PFDN2, PIK3R1, PIP4K2B, PITPNM3, POGLUT3, PPP3CA, PRKAR1B, PYCARD, RAB10, RAB3B, RAG1, RIPK2, RNF149, RPL27A, RPS25, SCPEP1, SDCBP, SIRT2, SLC27A4, SOD1, SQSTM1, SRD5A3, STRA6, SUCLA2, TFG, TIMM13, TNFSF4, UBE2L3, UQCR11, UTP25, XPR1, XYLT1
Column: NIHMS2045162-supplement-Supplementary_Table_2.xls-GO_MSC-MEMvsMSC-KSHVMEM_Long-Unnamed_108

Genes (68): AKT1, ARFGAP3, B3GNT2, BAD, BAG4, BDKRB2, BID, BMS1, BTRC, CANX, CAPZA2, CAPZB, CASP3, CASQ1, CCR1, CD276, CLIC4, CXCL10, CXCR4, CYP51A1, DNAJC7, EIF4G1, ESF1, FBXL2, FLT4, GFPT1, HCAR2, HSPA1L, HTRA1, IL4R, IRAK4, LTBP4, MACROH2A1, NDUFA13, NDUFA5, NDUFB4, NUDT16, OAZ3, PARK7, PFDN5, PI4K2A, PLA2G3, POMT2, PRKACA, PRKAR1A, PSMB4, PTPRC, PXN, RALB, RAP1GAP2, RARS2, RELN, RIPK2, RPS11, RPS8, SCD5, SDCBP, SELENOK, SIX4, SNX2, SOD1, SQLE, SVBP, TRIM6, TSPAN8, TTL, UFC1, UHMK1
Column: NIHMS2045162-supplement-Supplementary_Table_2.xls-GO_MSC-MEMvsMSC-KSHVMEM_Long-Unnamed_109

Genes (67): ABCA3, AP3B1, ARPP19, ATP2B1, ATP5F1D, ATP6V1G1, BAD, BAG4, BANF1, BMP4, CAPN2, CHMP2B, CHMP3, CHST7, COX17, CPT1A, CTSZ, DNAJB4, DRG1, EDEM1, EDEM2, ELK3, ERLIN1, FURIN, GFUS, GPR3, HADH, HSP90B1, IER3IP1, IL6ST, IPO13, ISCU, ITGA5, MAP2K6, MTRES1, NOP2, PPP3CB, PREPL, PSMD12, PTPN11, PTPRC, PYCARD, RAG1, RBX1, RELB, ROCK2, RPL27, RPS14, RPS5, SELENON, SIRT2, SLC4A7, SMAD6, SNX17, SOAT2, SOCS1, SPATC1L, SPCS2, ST3GAL4, STT3B, SYNJ2BP, TAF9, TGM2, TNFAIP3, UGGT1, UST, YTHDF2
Column: NIHMS2045162-supplement-Supplementary_Table_2.xls-GO_MSC-MEMvsMSC-KSHVMEM_Long-Unnamed_110

Genes (62): ADAM9, APRT, ARF6, C1QTNF3, CANT1, CAPZB, CCM2, CHMP4B, CXCL10, DDX27, DNAAF10, ERI3, ERP44, FLII, GIPC1, GLB1, GNAI2, GRAMD1B, HSD17B12, IL4, IL6ST, IRF1, ITGB1BP1, JUN, KNDC1, LY96, MEF2C, MICB, NDUFA7, NDUFB8, NFKB1, NOP58, OAZ2, PARK7, PARL, PGAP2, PKIB, PLCE1, PLEK, PPP1CA, PRKACA, PSMD11, PYCARD, RAG1, RELB, RPS15, RPS3A, RSAD2, RTN4, RTN4R, SEC61A1, SEMA7A, SIRPB1, SNAPIN, SNX1, SNX3, ST3GAL4, STIM2, TACO1, TMSB4X, TRIM13, TRPV2
Column: NIHMS2045162-supplement-Supplementary_Table_2.xls-GO_MSC-MEMvsMSC-KSHVMEM_Long-Unnamed_111

Genes (63): ABCC8, AJUBA, AKT1, BMAL1, CCT3, CCT8, CHMP5, CMKLR1, DKK1, EIF2AK2, EIF2S3, ELOVL4, ERO1A, FAM171A1, FHOD3, GLUD1, GNPTG, HMGCS1, HNRNPU, IFT88, IRF1, ITGB1, LGALS3, MAN1B1, MCTP1, MID1IP1, MOV10L1, MTRF1L, NDUFB7, NDUFS4, NOL10, NQO1, NUDT19, NUS1, PIGW, PLCD1, PRKAR1B, PSAP, PTGER4, RAG1, RANGRF, RBX1, RHOC, RSAD2, SEMA6B, SGSH, SLC31A2, SLC4A7, SMO, SOD1, STOML2, SV2A, TICAM2, TNFAIP3, TOR1A, UFM1, UTP14A, VPS35, WASL, WDR46, YAP1, YIF1A, ZNRF3
Column: NIHMS2045162-supplement-Supplementary_Table_2.xls-GO_MSC-MEMvsMSC-KSHVMEM_Long-Unnamed_112

Genes (59): ACSL4, ACVR1C, ARF6, ARHGAP42, ARHGAP6, ARPC1A, BAG4, CAMK2D, CBFB, CCT2, CCT4, CD177, CFL1, CHM, CNTN4, CORO1C, CPEB4, CUL4A, EIF3D, EIF6, HSP90AB1, HSPD1, IMP3, ITGB1BP1, KCNQ3, KCTD17, MACROH2A1, MYO18A, MYRIP, NDUFA6, NDUFB9, NDUFS2, NGRN, OST4, PARK7, PARP1, PLA2G12A, PLAA, PPP3CA, PRKACA, PSMF1, PTGER4, PTPA, RET, RNF5, RPS7, SDHD, SOAT1, SRFBP1, STIM2, SWAP70, SYNJ2, TBC1D14, TM9SF2, TMOD2, TXNDC5, UHMK1, WWP1, XRCC5
Column: NIHMS2045162-supplement-Supplementary_Table_2.xls-GO_MSC-MEMvsMSC-KSHVMEM_Long-Unnamed_113

Genes (56): ACSL6, ANAPC15, APEH, APPL1, ARF6, ARPP19, ATP5F1C, ATP6V0B, CALM1, CALM3, CASQ1, CBFB, COMMD1, DDB1, EDEM2, EXTL3, GDE1, GOT2, HMGCS1, HS3ST3B1, IFT54, KANK1, LACC1, MAPKAP1, NDUFA9, OXCT1, PDE12, PELP1, PFKM, PKN1, PLCB1, PLCB2, POGLUT1, PPIF, PPP1CA, PRKAR1A, PTN, PTPRC, RPL23A, RPS12, RYR2, SEMA4B, SIRT6, SLC1A1, SLC25A33, SMARCA4, SNX12, STK17A, SV2A, TRAP1, UFD1, VKORC1L1, WASF3, WDR36, WNT5B, YES1
Column: NIHMS2045162-supplement-Supplementary_Table_2.xls-GO_MSC-MEMvsMSC-KSHVMEM_Long-Unnamed_114

Genes (52): ACOX1, AHCYL1, ALOX5AP, ATP6V1G1, AURKA, BCR, CCT5, CHORDC1, CYP4B1, EGF, FLOT1, FZD1, GPER1, GPX1, HEXB, IL6ST, ITGB1, JUN, LAMTOR5, MAN1B1, MAVS, MRM2, NDUFA10, NDUFC1, PFDN4, PLA2G10, PNPLA3, PRKAR1A, PSMF1, PTN, PTPRC, RHOC, RPL11, RPL7, RPS15A, SCIN, SERP1, SET, SHANK3, SKA2, SLC25A10, SLC30A5, SNX3, SPCS1, SRD5A3, SRI, TAF9, TFG, TOR1A, TRAPPC2L, TUSC3, WFS1
Column: NIHMS2045162-supplement-Supplementary_Table_2.xls-GO_MSC-MEMvsMSC-KSHVMEM_Long-Unnamed_115

Genes (52): ABHD16A, ACAA1, ANXA6, ATP7A, AURKA, BCL2, BRK1, C1D, CD59, CDC37, CDK2AP2, CHMP2A, CYP11A1, DAB2IP, DKK1, DNAJB11, EIF4A3, EPHA2, EXOSC7, GLRX5, GRAMD4, GSN, HSD17B10, IFIH1, ITGB1BP1, KCNK13, METTL16, MMP12, NDUFC2, NDUFS7, PFDN6, PIK3CB, PLOD3, PRKACA, PSMD10, PTPRC, RAN, RPL26, RPL5, SCN1B, SIRT2, SLC25A22, SRI, ST6GALNAC5, TEX261, TIAM1, TOMM70, TTC36, UFM1, VDAC2, XIAP, XKR8
Column: NIHMS2045162-supplement-Supplementary_Table_2.xls-GO_MSC-MEMvsMSC-KSHVMEM_Long-Unnamed_116

Genes (45): AKT1, ATP2B1, ATP6V1F, CAMLG, CAT, CAV1, CD47, CHMP2A, CHPF2, DNAJC15, EGF, EIF2D, EXT2, FIS1, FOSL1, GGPS1, GPX1, HSPA9, LCMT1, LSG1, MAP1LC3B2, MTCH2, MTERF3, MYRIP, NDUFAF2, PDCD5, PIK3CB, PQBP1, PTK2, PXYLP1, RAB13, RBKS, RPS21, RPUSD1, SDHC, SNF8, SOD1, SRP72, STIM2, TBL1X, TCTN1, TMSB4X, TSPAN6, USO1, YWHAG
Column: NIHMS2045162-supplement-Supplementary_Table_2.xls-GO_MSC-MEMvsMSC-KSHVMEM_Long-Unnamed_117

Genes (44): AKAP5, ARV1, ATP5F1B, BLTP3B, BYSL, CD276, COLGALT1, CXCR4, DHTKD1, DLG3, DOCK4, EEA1, EIF3E, ETFRF1, FTSJ3, GALNT13, IDI1, KPNA2, MAGED1, MRPS7, PFKM, PFN1, PITPNM3, PLEK, POFUT2, PPP3CA, PRKCZ, PSMD4, PTGES3, PTPA, RAB3D, RACK1, RPLP0, SH3GL1, SH3GLB1, STUB1, SV2A, TACSTD2, TIMM8A, TMTC4, TNFAIP6, TOMM22, UQCRC1, ZMPSTE24
Column: NIHMS2045162-supplement-Supplementary_Table_2.xls-GO_MSC-MEMvsMSC-KSHVMEM_Long-Unnamed_118

Genes (43): AKT1, AP3M1, ARPC2, CALM1, CEP290, DAD1, DESI1, DOLK, DUSP10, EMP2, EXOC5, FIS1, FUNDC1, GLRX2, HK2, ITPKB, KCTD17, LGR4, MAP1B, MOV10L1, MPHOSPH10, NDUFAB1, NEMF, PDHA1, PIK3CB, POLR1B, PPID, PRKCZ, PSMA3, PSMA6, RAB10, RAC2, RDH5, RIPK3, RPL27, SERP1, SNF8, SYT12, TFB1M, UQCC3, USP7, VPS36, WASHC5
Column: NIHMS2045162-supplement-Supplementary_Table_2.xls-GO_MSC-MEMvsMSC-KSHVMEM_Long-Unnamed_119

Genes (39): ADD1, APBB1, ARPC5L, ATP6V0E1, BCAP31, BIRC2, C1QBP, CBR4, CTSZ, DPH3, DVL1, ERP29, EXOSC1, G6PD, GEMIN5, GLRX3, IL6R, ITGB1BP1, KPNA6, LYAR, MAN1A2, MAP1LC3B, MAP2K6, NABP2, PEX3, PHKB, POLR2E, POP4, PPM1F, RALA, RPL13, RYR2, SNAP29, SUMO1, TLR4, TMOD2, TNFSF4, TREX1, TRPV4
Column: NIHMS2045162-supplement-Supplementary_Table_2.xls-GO_MSC-MEMvsMSC-KSHVMEM_Long-Unnamed_120

Genes (35): ALG1, ANXA1, ATP5PB, BAD, BECN1, BMERB1, CD46, CHORDC1, CHPF, CTSV, CXCL10, DESI1, EIF2AK3, FIS1, GCLC, GNPAT, GRAMD1B, GRPEL1, HCAR2, HEXB, HIF1A, IL6ST, MMP2, MRPS11, NCBP1, NOC2L, PES1, PIP4K2B, PSMA1, PTTG1IP, RAB14, RIOK2, RPS7, STX3, VPS35
Column: NIHMS2045162-supplement-Supplementary_Table_2.xls-GO_MSC-MEMvsMSC-KSHVMEM_Long-Unnamed_121

Genes (35): ADGRE2, AKAP5, AP3D1, AP3M1, APC, ATP5PO, CKAP2, CYFIP1, DHRS11, DHX9, EXT2, IER3IP1, IL4R, KPNA3, LAMP1, LIF, MFN2, NDUFS1, NIFK, NOL9, PCCB, PGM3, PSAP, PSMC1, RAB1A, RANBP2, RDX, RIPK2, ROCK2, SART1, SRP54, SUMO1, TMOD2, TTC36, YIPF5
Column: NIHMS2045162-supplement-Supplementary_Table_2.xls-GO_MSC-MEMvsMSC-KSHVMEM_Long-Unnamed_122

Genes (33): AKT1, ALG14, ANXA6, B4GAT1, C1QTNF3, CEP290, CX3CR1, DHRS3, DHX9, DIS3, ESF1, ESR1, FASN, FBXL2, FCF1, FUT5, HDAC8, LMAN1, NDUFAF1, PIN4, PKIB, RUVBL2, SH3BGRL, SOAT1, SOCS5, STOML2, TCP1, TFRC, TIMM22, TRAPPC2L, TWF1, UBQLN2, YIPF6
Column: NIHMS2045162-supplement-Supplementary_Table_2.xls-GO_MSC-MEMvsMSC-KSHVMEM_Long-Unnamed_123

Genes (31): APBB1, BACE2, BAG4, CCDC91, CHEK2, COA6, CTRC, CXCL12, DNAJC10, ECPAS, ELOVL4, FGL2, GLUD1, HFE, KL, MAK16, MPV17L2, NCKAP1, NFYC, NOP2, PEX10, PRKCZ, RDX, RPN2, SAE1, SLC39A8, SPCS1, SRP68, UQCR11, WIPI1, XRN2
Column: NIHMS2045162-supplement-Supplementary_Table_2.xls-GO_MSC-MEMvsMSC-KSHVMEM_Long-Unnamed_124

Genes (31): APC, B3GNT9, BID, CDC42, DDX54, DNAJB14, DUSP10, EIF6, ERGIC1, GCLC, HCAR2, HSPD1, IDE, IPO7, PMM1, PPM1F, PRKAG1, PSMD3, RAB7A, RPL23, SAR1A, SIRT2, SLIT2, SNRPC, TCOF1, TIMM50, USO1, USP14, UTP6, VMA22, XIAP
Column: NIHMS2045162-supplement-Supplementary_Table_2.xls-GO_MSC-MEMvsMSC-KSHVMEM_Long-Unnamed_125

Genes (29): ACVR1C, ATP5F1D, B3GNT2, COA8, CUL3, DAB2IP, DDX27, GTPBP4, IER3IP1, INSIG1, MCTS1, PCNP, PEX19, PIK3CB, PIK3R1, PLCB1, PPM1F, PRPF19, PSMC1, PWP1, RRP8, SCIN, SERP2, TIMM17A, TMEM115, TOMM20, UBQLN1, VEGFC, VPS18
Column: NIHMS2045162-supplement-Supplementary_Table_2.xls-GO_MSC-MEMvsMSC-KSHVMEM_Long-Unnamed_126

Genes (29): ACO1, ACSL4, APP, ARL2, B3GALT6, BAG3, CANX, CHST7, COPS9, CPLX1, DDRGK1, DNAJC5, EXOSC3, FIS1, KAT2B, LAS1L, LIX1L, LMAN1, NAA15, OXCT1, PDCD6, PGAM1, PPIA, ROCK2, RPS16, TRAP1, UBQLN2, UTP14A, ZDHHC18
Column: NIHMS2045162-supplement-Supplementary_Table_2.xls-GO_MSC-MEMvsMSC-KSHVMEM_Long-Unnamed_127

Genes (30): AP3D1, ARF6, ATG12, B4GALT3, BCAP31, CALM1, CCT4, CHMP2B, DDX10, DDX56, DPM3, ECHDC1, FEZ1, HSPA1L, MAN1B1, NDUFA13, NDUFA6, NDUFB8, P3H1, PSMD12, RACK1, ROCK2, RPS19, SEC23B, SFRP2, SOX30, SRFBP1, TMEM250, TPRG1L, WIZ
Column: NIHMS2045162-supplement-Supplementary_Table_2.xls-GO_MSC-MEMvsMSC-KSHVMEM_Long-Unnamed_128

Genes (28): AKIRIN2, BTRC, CDC50A, CWC27, DDX21, EIF4G1, EPS8, FLII, GLB1, GRIN1, HK2, LAMP1, MEF2C, NTRK3, NUCKS1, PEX6, PKIB, PLCB1, POP7, PSME1, RAB3A, SBDS, SGTB, SPIN1, TIMM23, TMEM258, TMEM38B, XYLB
Column: NIHMS2045162-supplement-Supplementary_Table_2.xls-GO_MSC-MEMvsMSC-KSHVMEM_Long-Unnamed_129

Genes (27): AKT2, AMFR, BAG4, BIRC2, CCT8, EBNA1BP2, FAM20B, GIPC1, GNAI2, IFNAR1, KCNMA1, LGALS3, NUP50, PDRG1, PELP1, PFDN4, PLEK, PRKAR1A, RAB14, RAB6D, SH3GLB1, SIRT2, SMPD1, TAF9, TRAF7, UBE2J1, UTP23
Column: NIHMS2045162-supplement-Supplementary_Table_2.xls-GO_MSC-MEMvsMSC-KSHVMEM_Long-Unnamed_130

Genes (26): AATF, CCT2, CHMP5, CUL2, DNAJA3, EPS15, FERMT1, FUNDC2, GTPBP4, HS2ST1, LGALS1, MRM2, NACA2, NIBAN2, PHB2, PTGES3, PWP1, RBX1, RPL26, RPS17, RPS9, STC1, STOML2, SUMO1, UBXN2A, YIPF5
Column: NIHMS2045162-supplement-Supplementary_Table_2.xls-GO_MSC-MEMvsMSC-KSHVMEM_Long-Unnamed_131

Genes (25): AKT2, ARF6, BAG5, BECN1, C1D, CTRC, DDOST, DNAJC30, EPB41L5, FBXL2, GTF2H5, HFE, KAT2B, MCTS1, MFN2, PDGFRA, SLC39A6, SNF8, SRD5A3, SUFU, TIMM10, TMED10, TRAPPC5, VEGFB, WWP1
Column: NIHMS2045162-supplement-Supplementary_Table_2.xls-GO_MSC-MEMvsMSC-KSHVMEM_Long-Unnamed_132

Genes (24): ANAPC15, BACE2, BLOC1S6, CUL3, EPHA10, GFPT1, GNAQ, HVCN1, LRRC8A, MAP1B, NDUFA2, NGLY1, NUP88, PRKCZ, PSMD3, RHOC, RIOK1, ROMO1, RPUSD1, SFRP2, SLC52A2, SNX1, WDR3, ZNHIT1
Column: NIHMS2045162-supplement-Supplementary_Table_2.xls-GO_MSC-MEMvsMSC-KSHVMEM_Long-Unnamed_133

Genes (23): BYSL, DDX3X, GPR137B, KAT2B, KEAP1, MOGS, NDFIP1, NDUFAB1, PEX26, PEX7, QSOX2, RPS24, SEMA4F, SET, TIGAR, TLR4, TMF1, TRAPPC2B, UBQLN1, UGGT1, UTP25, VMA22, WNT10B
Column: NIHMS2045162-supplement-Supplementary_Table_2.xls-GO_MSC-MEMvsMSC-KSHVMEM_Long-Unnamed_134

Genes (24): ACSL3, ALG12, ATG3, ATP5MF, AURKA, CANT1, CCT5, DKC1, EIF3J, EIF4G1, GRN, MOGS, NCSTN, NDFIP1, NRCAM, OR2A4, PDCD6, PLAA, PLCB1, PSMF1, RPL27, RPS8, SIRT6, UTP25
Column: NIHMS2045162-supplement-Supplementary_Table_2.xls-GO_MSC-MEMvsMSC-KSHVMEM_Long-Unnamed_135

Genes (24): ACO1, AGA, AIFM1, ARHGAP6, ATP6V0C, AURKA, BAG2, CHST14, CMTM8, COX6A1, DVL1, EIF3K, EPG5, EXOSC1, GOLT1B, IDE, PARD3, PPM1F, PSMA4, RPS14, SEC23B, TRIM39, VPS18, ZFYVE28
Column: NIHMS2045162-supplement-Supplementary_Table_2.xls-GO_MSC-MEMvsMSC-KSHVMEM_Long-Unnamed_136

Genes (24): AP4M1, APC, ATF6, ATP6AP1, CALM1, CALR, CHP1, DAB2IP, EIF2A, EIF3B, EPS8, ERLIN2, GAS2L1, MRPS11, NUS1, OSTC, RPL5, SAE1, SEMA6B, SOCS4, SRPRB, SUMO1, THY1, UQCR10
Column: NIHMS2045162-supplement-Supplementary_Table_2.xls-GO_MSC-MEMvsMSC-KSHVMEM_Long-Unnamed_137

Genes (25): ADGRB1, ARF5, ARL8B, CAV1, CMTM1, COX6B1, DDX4, DNAJC2, GSK3A, LONP2, NOL9, PHB2, POGLUT3, QRSL1, RPL38, RPS6, SAR1A, SMARCC1, SSB, SYT11, TFRC, TM9SF2, TMEM38B, UBXN4, WASF3
Column: NIHMS2045162-supplement-Supplementary_Table_2.xls-GO_MSC-MEMvsMSC-KSHVMEM_Long-Unnamed_138

Genes (22): CHMP4B, COMMD1, COPG1, CPLANE2, DIS3, DNAJC4, EFNB2, EXTL3, KCNMA1, NDUFB6, NOL11, NOP58, PDCD4, PIK3R1, PLIN2, PSMA5, PTN, RACK1, RAN, SERF2, TMSB4X, ZDHHC1
Column: NIHMS2045162-supplement-Supplementary_Table_2.xls-GO_MSC-MEMvsMSC-KSHVMEM_Long-Unnamed_139

Genes (22): BAG4, BBS2, CKLF, CSDE1, DVL1, DYRK3, EPS15, GBA1, GNL2, KCNB1, KCTD5, MAK16, MAN1B1, NDUFB3, NOL10, P4HB, RPL11, SOCS6, STC1, UBL4A, VPS37B, WASHC5
Column: NIHMS2045162-supplement-Supplementary_Table_2.xls-GO_MSC-MEMvsMSC-KSHVMEM_Long-Unnamed_140

Genes (22): AIFM1, ARF6, CXCR4, CYC1, DDRGK1, DDX3X, DDX54, FZD5, IFT54, IL6, IMP3, LARP1, PLOD3, PSMA6, PSMC6, RAB6A, RHOG, RUVBL2, TMOD2, TOR1B, TRAPPC5, TSPO
Column: NIHMS2045162-supplement-Supplementary_Table_2.xls-GO_MSC-MEMvsMSC-KSHVMEM_Long-Unnamed_141

Genes (21): ACSL4, AIP, AP3B1, APC, APOBEC3C, ATP6V1B2, BID, BIRC2, BMAL1, CD81, CHMP4B, DIAPH1, EIF3B, FASTKD2, FEM1C, GPD2, IL6, PRKCSH, RAB13, RRP8, SEC31A
Column: NIHMS2045162-supplement-Supplementary_Table_2.xls-GO_MSC-MEMvsMSC-KSHVMEM_Long-Unnamed_142

Genes (19): AKIRIN2, BTRC, C1QBP, COPB1, COX8A, CUL3, DESI1, DNAJC10, EIF3G, EXOSC3, FBXW11, IFT54, PEX6, PXYLP1, RPF1, RPL11, SELENOK, TCP1, TSPO
Column: NIHMS2045162-supplement-Supplementary_Table_2.xls-GO_MSC-MEMvsMSC-KSHVMEM_Long-Unnamed_143

Genes (19): AMFR, DDX56, DPM2, FZD10, GRWD1, MAVS, MRPL22, OAZ3, PPIB, PTPN11, SEC22C, SNAPIN, SNX16, SUMO1, TAF9, TSG101, UQCRQ, YWHAB, ZC3HAV1
Column: NIHMS2045162-supplement-Supplementary_Table_2.xls-GO_MSC-MEMvsMSC-KSHVMEM_Long-Unnamed_144

Genes (19): ANXA1, AP4M1, APC, ATP5ME, CDC50A, EIF4A3, FBXL2, GALNT13, LTV1, MUL1, NMT2, PARD6A, POP7, RAD23A, RTRAF, SCFD1, TOMM40, TRAPPC2B, UBXN2A
Column: NIHMS2045162-supplement-Supplementary_Table_2.xls-GO_MSC-MEMvsMSC-KSHVMEM_Long-Unnamed_145

Genes (17): ADAM9, CD28, CXCL10, DAD1, ECPAS, EIF5, EIPR1, FOXRED2, IDH3G, PDCD5, RPS21, TIMM13, UBQLN1, USP27X, UTP23, VPS37B, ZW10
Column: NIHMS2045162-supplement-Supplementary_Table_2.xls-GO_MSC-MEMvsMSC-KSHVMEM_Long-Unnamed_146

Genes (15): AP2A1, AP2M1, CCT8, FTSJ3, GCLC, GSN, NDUFA13, NDUFS3, NECTIN1, NUDT21, SMURF2, STAU1, TREX1, VPS35, VPS8
Column: NIHMS2045162-supplement-Supplementary_Table_2.xls-GO_MSC-MEMvsMSC-KSHVMEM_Long-Unnamed_147

Genes (15): ALG1, BAG3, CCT2, CTTN, DNAJC13, GOLGA5, KEAP1, KPNB1, NDUFA1, PCBP1, PEX19, POP4, PSMC1, RPL35A, SRP19
Column: NIHMS2045162-supplement-Supplementary_Table_2.xls-GO_MSC-MEMvsMSC-KSHVMEM_Long-Unnamed_148

Genes (14): DDRGK1, GET4, HRAS, KPNA2, PGM3, PLEKHJ1, PRKAG1, RBSN, RIOK2, RNF5, SNRPE, TMED10, UBQLN2, ZFAND2A
Column: NIHMS2045162-supplement-Supplementary_Table_2.xls-GO_MSC-MEMvsMSC-KSHVMEM_Long-Unnamed_149

Genes (15): ALG14, CCDC22, CHCHD2, FYN, HSPA1L, IL6, LAMC1, LRRC8A, MAN1B1, NIFK, PLEKHA3, PRKRA, SPCS2, UBE2J1, UTP20
Column: NIHMS2045162-supplement-Supplementary_Table_2.xls-GO_MSC-MEMvsMSC-KSHVMEM_Long-Unnamed_150

Genes (14): AKIRIN2, CCT5, ESF1, GRPEL1, HK2, NF2, P3H1, PARL, PYM1, RPN2, RPS25, SCAMP2, SIRT6, VPS8
Column: NIHMS2045162-supplement-Supplementary_Table_2.xls-GO_MSC-MEMvsMSC-KSHVMEM_Long-Unnamed_151

Genes (14): AMFR, ATP6V1C1, CHMP2A, CNIH4, COQ10B, EIF3G, GDI1, GNPTG, IFT46, NOP2, PMM1, PPP3CB, RAB8A, WDR26
Column: NIHMS2045162-supplement-Supplementary_Table_2.xls-GO_MSC-MEMvsMSC-KSHVMEM_Long-Unnamed_152

Genes (14): C10orf90, CHP1, CUL2, DDX23, DDX27, GBF1, RACK1, RAN, RETREG1, SEC31A, SERP2, SLC25A12, SNF8, SOCS4
Column: NIHMS2045162-supplement-Supplementary_Table_2.xls-GO_MSC-MEMvsMSC-KSHVMEM_Long-Unnamed_153

Genes (14): ATR, BICD2, CCDC47, CTSA, GNPTG, HFE, KCNB1, KPNA6, PARL, RPL11, SLC2A6, SNAP47, TRIM8, UTP14A
Column: NIHMS2045162-supplement-Supplementary_Table_2.xls-GO_MSC-MEMvsMSC-KSHVMEM_Long-Unnamed_154

Genes (13): ATE1, B3GALT6, BMS1, INSIG1, MAP1LC3C, SLC2A4, SMARCC1, SMO, SRFBP1, STXBP4, TIGAR, TIMM8B, VAPA
Column: NIHMS2045162-supplement-Supplementary_Table_2.xls-GO_MSC-MEMvsMSC-KSHVMEM_Long-Unnamed_155

Genes (13): ACSL4, B4GALT3, CYB5A, KPNA3, PSMD3, RPL26L1, SEL1L, SNRPB2, STMN1, TBL1X, TRAPPC4, UBE2D3, UNC13B
Column: NIHMS2045162-supplement-Supplementary_Table_2.xls-GO_MSC-MEMvsMSC-KSHVMEM_Long-Unnamed_156

Genes (13): COMMD1, CYP51A1, DDX31, DGUOK, DNAJC15, ERGIC3, PDRG1, RNF5, SLC71A1, SNAP29, UBQLN1, VPS36, YTHDF2
Column: NIHMS2045162-supplement-Supplementary_Table_2.xls-GO_MSC-MEMvsMSC-KSHVMEM_Long-Unnamed_157

Genes (13): BAG5, ERI3, GBA1, GFPT1, MCTS1, MYO7A, PEF1, PLAA, PMPCA, SPCS1, SURF6, TCP1, TMEM258
Column: NIHMS2045162-supplement-Supplementary_Table_2.xls-GO_MSC-MEMvsMSC-KSHVMEM_Long-Unnamed_158

Genes (13): CAT, FLOT1, OAZ3, PELP1, PEX19, PSMA4, PSMC6, SEC24B, TMEM9, TOMM70, TRIM44, UBE2J1, WDR46
Column: NIHMS2045162-supplement-Supplementary_Table_2.xls-GO_MSC-MEMvsMSC-KSHVMEM_Long-Unnamed_159

Genes (11): AP3S2, ERLIN2, ETF1, GET4, MAEA, MRM2, PARD6A, RAB21, RPS7, SIRT6, SOD2
Column: NIHMS2045162-supplement-Supplementary_Table_2.xls-GO_MSC-MEMvsMSC-KSHVMEM_Long-Unnamed_160

Genes (10): ADAM9, OPTN, POLA2, PPP1CB, PSMD6, RPSA, SMARCC1, TIMM10B, UBXN4, WDR36
Column: NIHMS2045162-supplement-Supplementary_Table_2.xls-GO_MSC-MEMvsMSC-KSHVMEM_Long-Unnamed_161

Genes (10): C1D, EXOC2, GNPTAB, KCTD2, PPP1R9B, PSMA5, RPL7, STEAP4, TIMM8A, VPS35
Column: NIHMS2045162-supplement-Supplementary_Table_2.xls-GO_MSC-MEMvsMSC-KSHVMEM_Long-Unnamed_162

Genes (10): AP3M1, BAG3, CTAGE1, DCTN1, DERA, EXOSC7, KCTD5, RPUSD1, STXBP4, ZYG11B
Column: NIHMS2045162-supplement-Supplementary_Table_2.xls-GO_MSC-MEMvsMSC-KSHVMEM_Long-Unnamed_163

Genes (10): ARL2, DDRGK1, ELAVL1, GBA1, GTPBP10, PRMT5, SNX12, TRAM1L1, UBR3, VPS35L
Column: NIHMS2045162-supplement-Supplementary_Table_2.xls-GO_MSC-MEMvsMSC-KSHVMEM_Long-Unnamed_164

Genes (10): BYSL, CDC26, CMA1, FEM1C, HRAS, LSG1, M6PR, PEX3, SNAP23, TALDO1
Column: NIHMS2045162-supplement-Supplementary_Table_2.xls-GO_MSC-MEMvsMSC-KSHVMEM_Long-Unnamed_165

Genes (9): AP4B1, BECN1, BTRC, GOLGA7, HSPA1L, HSPBP1, PGAM4, PRPF8, RPL27
Column: NIHMS2045162-supplement-Supplementary_Table_2.xls-GO_MSC-MEMvsMSC-KSHVMEM_Long-Unnamed_166

Genes (10): BCAP31, CISD2, COG1, ENSA, MRPS7, NMD3, PHB2, SRP54, TAF9, TCAF1
Column: NIHMS2045162-supplement-Supplementary_Table_2.xls-GO_MSC-MEMvsMSC-KSHVMEM_Long-Unnamed_167

Paper: PMC12068558 (part 12 of 19)
